Paper: PMC8239353
Gene lists read by software from the paper's tables and supplementary files (Rummagene). Names were converted to human gene symbols, whatever the organism studied; row order is not kept.

Column: fgene-12-689897.nxml--Nearest_gene
Caption: filtering for genome-wide significance (p < 5 × 10−8) and eliminating SNPs in LD (**Table 3**)  The 14 single-nucleotide polymorphisms (SNPs) used as instrumental variables (IVs) of polycystic ovary syndromeERBB4FSHBNEIL2YAP1DENND1AIRF1-AS1ZBTB16THADACASC22LOC105369844MAPRE1PLGRKTC9orf3ERBB3
Genes (11): AOPEP, DENND1A, ERBB3, ERBB4, FSHB, MAPRE1, NEIL2, PLGRKT, THADA, YAP1, ZBTB16
